Paper: PMC9945105
Source: Rummagene, which extracts columns of genes from supplementary tables. Genes are given as human symbols even where the study used another organism, and not in the table's order.

Column: Table2.XLSX-CV_genes-Unnamed_0
Caption: Click here for additional data file
Genes (2272): KANK2 NIBAN3 HERC5 PLEK2 H3C7 MB21D2 ACTRT1 CADM2 TPRA1 SNAPC5 PTPRN2 PRR15L CCDC15 RNF10 ALPI JPT2 HS3ST3A1 WHAMM MBNL3 IGSF8 GALM SLC4A7 NCKAP5 THAP7 ADTRP IRF5 RPS6KA2 ST14 TNFRSF25 VWCE STPG1 SHOC1 CEP68 ZNF354A TMEM158 GOLIM4 CCL21 PTGDR2 TMPRSS9 SCGB3A2 PLAU EPDR1 EOMES BSX MS4A3 SYT3 HOXB2 G6PC3 MAD1L1 GADD45G ZNF91 HYCC2 CABP4 ZNF875 CLEC12B SCNN1B SMG6 E2F2 GRINA PYHIN1 HEATR5A OPLAH CYP1B1 KCNK12 KIR3DL1 HESX1 GAMT C9orf40 TSHZ2 DAAM2 CACNA1E LGALS3BP HEY1 RIOK3 SPARC RNF13 ATP6V0C MTMR8 CER1 CETN1 FBXL2 SERPINB10 ENTPD5 CD5 OR52D1 INPP4B CXCL17 GPX3 CKB APOOL ARG1 RPS4Y1 TMC8 C5AR2 SPDYE6 FCER1A TMEM253 CD22 DCUN1D1 DCLRE1A UEVLD NUDT8 CFAP126 UBE2O DNAAF11 TMEM235 ARK2C TMC4 ARHGAP10 TMT1B FITM1 CISD2 TMEM144 SCGB3A1 DHRS12 SCP2 NUMBL PRSS23 OXER1 FHDC1 RTP1 TIMM10 H2BC5 GZMK IKZF1 LPCAT4 SCML1 IL18R1 ALPG TMEM63B CD27 GPANK1 POU2AF1 PACS2 ITGA2 LBR MMP28 KLHL17 PTP4A3 TOP6BL DTX3L HIF1A KLC3 NPR1 NRARP GDPD4 SCN9A GCLC TNFRSF17 PBX1 CDC34 CASP5 ADPRHL1 CINP HBQ1 LYRM9 VAV3 SIGLEC5 C1orf21 PGM5 TCEA3 ATP1B1 SSBP3 GNB1L SLC22A16 SBK3 TMEM106A SLC22A5 LIAT1 ZBTB32 GFUS IGFBP3 GSDME ZNF76 MMRN1 HLA-DRB1 BEND7 NEFH IFI44L EGR2 TKTL1 GPRIN3 NR2C2 GPR19 ASPRV1 THOC3 DOHH H1-0 DYNAP OR2AG1 HLA-DQB2 ITGB3 MAP1A GBP6 CAMKK2 SIGLEC6 CD177 PLEKHN1 YIPF6 TUBB2A AZU1 TRIM32 ATXN1L ELL3 OR52W1 TMEM45A KIFC3 B3GNT2 ACYP2 SPRY1 MFGE8 RETREG2 KISS1R FBXO11 PNPLA1 POLR1F GNG7 GSTT1 CD1A ACKR3 NEDD1 CSF2RB MUC1 C17orf75 LAMC1 SPRED1 FHIT PADI2 MAST4 NRIP3 HACE1 RNF19A ABCD4 POFUT2 CRYZ LEF1 DUSP6 APOBEC3H PXMP4 RHAG RAB6B CFL2 PSRC1 ECHDC3 CCDC87 ZNF385D GPR183 PHRF1 TMEM273 SLC35G6 ITIH4 CETP SYCP3 CCHCR1 SLC29A1 RADX SOS1 LYRM4 BLVRB ARMCX2 HLA-DQA1 CLK1 BAG6 SMC1A SV2A WLS HTRA4 NUAK1 CD226 SERPINB9 PTCRA NOCT STAB1 RUFY2 WDFY3 ATP6V1H LYPLA1 PTMS KCNMB4 LILRB4 DOCK3 PLD4 SLC48A1 PSKH1 NCS1 BRINP2 H2BC26 DCLK3 TAF15 FCRL3 CAMTA2 EPHA1 PTGS2 AMY2A DSC2 PLEKHG4 AKAP7 FKBP8 IL40 SAV1 GTF2A1 C19orf47 MRPS25 FLCN LRRC26 NATD1 SEC14L4 ASPM IL2RA CEACAM6 FTO MYL9 AK1 ZNF679 FCMR NTN3 CASP8 FZD1 ADORA3 ZFP14 ASF1B EHMT1 HOXC4 TMEM174 STRBP BCAS4 PRSS33 HOXA6 SFRP2 HMGN5 ADCY9 NFXL1 ODAD4 ENDOD1 P2RY10 CRACDL H2BC17 CSGALNACT1 GID4 RUFY4 YOD1 RGL4 FIS1 CDKN1C OPTN GFOD2 UBQLNL ADM2 KCNJ15 LAX1 TMEM176A C1QA ATXN2L SERPINE2 CYP4F12 TM7SF2 GAL3ST4 SPATS2L MUCL3 ACCS UGT1A3 ECSIT LAMB1 PTPRU PEX11G SLPI FAM50B ARHGAP31 OR2T11 MAP7 SPATA20 RTKN2 TYMS MIER2 CCR9 HLA-DRB4 CLDN9 MINDY2 ENO2 OR2T8 EFHC1 TMEM86B SH2D3C FAM24B WDHD1 SDK2 ZRANB1 HES6 PID1 OSM SPDYC IGSF9B COL6A3 GCH1 PAM FOXP3 CLEC4D HBZ TMEM51 PHKA1 SLFN5 MAML3 YKT6 CTHRC1 GPER1 CABP5 CCDC102A SIGLEC16 NFYB TSPAN13 PRR5 ANKH IFITM3 IFI6 TRNP1 CT47B1 XKR3 TFDP2 HMMR BEX2 IFI44 TPGS2 CD274 CENPC COL6A2 PLA2G4C ZNF33A DPEP3 TMEM220 VPREB3 SAMHD1 FAM3C THNSL2 FSTL1 ALDOB GNLY RRM2B RILP CFAP410 GMPR DPYSL4 PADI1 KPTN LOXL3 TP53TG3D QTRT1 CLHC1 KLRC1 LAIR2 SOX6 SIGLEC1 SYNJ2 H2AC8 AKIRIN1 HMOX2 CXCL6 ISL2 VNN2 SLC51A TIAM1 MPZ MIIP FOXC1 MARCHF2 H2AC20 PPIP5K1 TRPC1 PRRG4 ABCB1 RPIA PLXNA3 RNF180 ROCK1 ALG11 TCF7 PTGDR NHSL2 VSIG8 GSTM4 CCDC60 HEATR3 ELOF1 HBG2 CHMP4C CRIP2 TRIM43 CGAS NSG2 H6PD INSL3 PPP2R2B SMIM1 PHACTR1 CROT CDCA5 RAP1GAP PSTPIP2 POGZ NOD2 ORM1 ZNF345 RPS4Y2 KRTAP10-11 IL1RAP CLEC18C OR2B2 CBS DUT KPNA5 SH3YL1 NCAM1 FADS6 DCAF6 ALDH18A1 PGS1 SEMA3F DNAJA4 SIRPB2 ANKDD1A MILR1 ZNF264 TRIM51 IFIT5 ADM EPHB1 WASF3 MYBPH DEFA4 FUT7 PAQR7 ATF7 CENPK GALNT12 ARL4A MANSC1 LAG3 RPL3L CAMK2N1 TIFA ZNF23 TMEM191B FBN2 SAMD9L TXNDC5 KRTAP19-6 AQP10 CD3E TRAT1 CXCL3 PRRT2 ATRX DDR1 COL17A1 IL7R SEMA4G SNCA ARHGEF10L LRRC75A LIMK2 TMPRSS12 KAT6B QPRT ENGASE AP3B2 GPATCH8 ZNF653 SLC43A1 IFT56 KCNH3 HDC PHOSPHO2 PDAP1 CPNE5 SLC29A2 OAS1 CLMB TC2N OPRM1 PIDD1 CACNA2D3 TREM1 ZNF70 PLBD2 INSL5 PRR7 DDAH2 RMI2 TP53I11 MIX23 CYP27A1 IL36G SLC6A8 ARHGAP18 NRN1 SLC38A10 HAAO FAAH MPP7 AKAP19 KLHL14 HP HEPACAM2 CELA1 RASSF1 LRG1 MMP23B AGTPBP1 MIPEP MYOM2 DHRS9 TNNI2 LGMN GAR1 OLFM1 FIBCD1 GPR143 BTN3A1 ADGRE3 SUDS3 GLDC YPEL1 CAMTA1 CCDC24 CD38 STMN3 TBL3 BRD4 ADGRG3 FCER2 ITGB3BP P2RY6 FLACC1 HKDC1 NPRL3 CR1 INKA2 ATP8B2 EMP1 FCGR1A RFFL L1TD1 CLEC9A S100A14 LATS2 HAL SLAMF6 ARHGAP26 IER3 GM2A CPA3 NSUN7 FZD8 CYB561 TFDP1 TMEM121B ZNF525 MACO1 FCRL6 BACE2 PHLPP2 MICALL1 ARMCX3 GLUL GPR146 RANBP10 WASHC2C ZBTB38 COBLL1 PPARGC1B HOXB5 SMIM10L2B NPPA NINJ2 H2BC8 CENPN KRT23 CDR2L LRRC8C DENND5B REEP1 TMCC1 WNK1 ENC1 ITPRID2 PPM1N TGFB3 PRPH2 C17orf78 CDK5RAP2 AIM2 SERPINB2 PIK3C2A MOK ZFP82 ZNF470 RNF157 KNCN TDRD9 RIOK1 ALPL VSIG10 CLYBL GET3 FUNDC2 KIF27 LCK D2HGDH CD8A VSX2 SLC25A4 TAP2 PLOD2 AGMAT NT5C3B HECW2 UCK2 H2BC15 TGM3 UPB1 EPSTI1 SLC8A2 EVI2B PLAAT1 ARPIN ELOVL7 RAB38 RNF25 TMEM176B STEAP4 FAXDC2 NBPF14 GSTA5 HIVEP3 VTI1B NLGN2 CCDC124 OSBPL10 CHST1 ASRGL1 DTX3 OR52K2 HEATR1 MCOLN2 SAPCD2 ENOSF1 PGLYRP4 STUM RNF11 LBH CDK5R1 LRIF1 NFIB TRIML1 SLC38A5 ZNF705D MGAM TMEM263 ARHGAP5 NECTIN2 CCR7 DPM2 BNIP3L SOD2 ANK1 BCL2A1 UBALD1 RBM38 NMUR1 ANKRD55 ATAD3A SDC4 ODF4 CITED4 TAL1 S100A12 H4C8 MCTP2 CNKSR3 HDGF BAIAP2 KLRG1 EEIG1 RTN4R OR56B1 KDM5D EBP MYBL2 DDX60 AEBP1 FOLR2 PDZD4 ADGRL1 TNNT1 MRPL12 PARP16 TRPM4 SMOX PARP15 NDRG2 CXCR3 ADI1 MRPL43 SHISAL2A ANKRD22 NOC4L RAB20 RASGRP4 CLEC1A CEP131 WARS1 TRPM6 FPR3 RAB40B CDC14A CXCR5 H3C4 PGAP3 MSLN KLF3 CYTH3 SRGAP2B CDH6 INPP5E TMEM119 TJP3 MYOF NAIP H2BC7 UAP1L1 FKBP1B ZNF772 AMMECR1 NFIX SLC2A5 ESPN DHCR24 SLC2A14 PRDM6 NALF2 GNG10 SHPK WDTC1 CDC14B AVIL FBXO6 MATN2 RAP1A C9orf72 CD40LG RPGRIP1 STX2 PRIM2 LZTS2 SIGLEC8 RGPD1 DPYSL5 MYO1C PNPLA7 IL5RA MCEMP1 CMBL FBXO7 SMIM24 RSRC1 DMXL2 HBM MAK MGMT LRATD2 NR3C2 TTLL5 ANGPT1 TTC16 S100P POLR1G CHURC1 DUSP8 CNTNAP2 LILRA3 PNMA3 PLEKHB1 ISCA1 AGO2 ITM2B COL7A1 SOCS3 RTN1 ZNF841 RHEX PROP1 IL3RA CSNK2A1 SLC38A8 SLC16A2 NBPF10 SEPTIN4 SLC25A29 TRPC5 SPEG RAP1GDS1 TEAD2 COCH ADGRG5 BTBD1 SELP SYNM BATF3 ID3 ERMAP ZC3H11A SDR39U1 CAPN7 LYPD3 RGS1 LHFPL2 CAMK1D SPP1 KMT2C BBOF1 PRSS8 CLEC11A YES1 H2AC7 HLA-DOA HBD ESRP2 NCALD CD200R1 OLR1 ZNF30 RNASE2 IFT52 LEFTY1 CRISP2 HSPB1 CYP4F3 BNIP1 HGD SOWAHC CCL3 VAX2 BCL2L1 SDSL GTF2IRD2B ZMYND12 BEGAIN KRT72 PDK4 MZT2A PARP2 LRP2BP SOX8 ZNF827 KRT8 ANKRD36 ROPN1L HLA-DQB1 CFAP58 TCAIM SATL1 TSPYL6 SLAMF7 ZNF540 PDK2 WIPF2 ITPKC CCDC127 RUNX2 BRME1 DDI2 CR2 HEXIM2 EIF1AY TIMM8A CARD6 NPB CCDC86 MSI2 CAVIN3 IP6K3 SRXN1 RIMS3 MARCHF8 GYPB EIF2AK1 LPAR4 IL32 H2BC9 SAMD4A ADGRB1 GJC2 RAD23A DPCD IFIT1B IL6R H2AC17 CMTM5 LRRN1 CRAT PTPRM KCND3 ING1 DZANK1 PCSK1N FLVCR1 SAMD14 LILRA5 CEP72 SRRD C6orf132 TACSTD2 NFIA CD9 RPS26 VASH1 OR7G2 HILPDA MRPL2 TSPYL2 AGPAT5 ZKSCAN1 KLHL35 NKD2 VAMP5 USE1 SOFU1 DHRS3 F5 IDO1 RFESD CFD FZD10 PORCN MGAT5B GZMB ADORA1 CARMIL2 DCP1B DCBLD2 GCSAML OASL RETREG1 MPL DIRAS2 NR2F2 ZBTB20 SCGB1C1 SMPD3 RHOBTB3 NKG7 CACNA1S NDN AXIN2 SENP3 SPIB RGS17 TLCD3B EPHA10 CHD5 ROBO3 ASPH IFIT1 ECE1 TRIM4 SPSB2 MIMS2 TCL1A TSPAN5 HUS1B CLN6 LETM1 ABHD12 ACKR1 RCAN2 GZMA SETD9 SEC61A2 GDF11 TMEM45B RFTN2 RPL36A CTRC NPSR1 GBP3 CD163 IRX3 SPNS3 LSG1 MT2A E2F1 HCAR3 IQSEC2 CERT1 MPO NLRP2 OAS3 OTP CD320 NR1H3 A4GNT CHN1 OXNAD1 MVD GBP1 GTPBP10 CLDND2 ACKR2 GATA1 MUC6 PLXNC1 TINAG TSPAN3 AVP SRCAP SIRAL2 TMEM207 GPR141 SPSB1 TMEM255A ITGA11 IRF4 CEACAM1 KEL NEUROG3 XK OMG MAX SLC45A3 GUCD1 CAMK1G ALKBH8 CARNS1 ERLIN1 C9orf78 TRIB3 GZMM STIL C3AR1 CCL3L3 LCE1B USP12 NCAPG UTS2 FASLG FBXL13 RAB2B MAOA TSC1 ANKRD16 WDR45 CBX8 TBC1D4 H2BC4 SIT1 DTHD1 CBR3 LAP3 SLCO4C1 TEX9 BRD1 GALK2 PF4V1 MOS MRPL40 PITHD1 CXCL10 TNFRSF12A TOR2A ANP32A COG5 GTPBP2 RETN ZNF8 FAM20A TSPAN18 SFXN5 FRMD4A PSG9 ANKRD33 SELENBP1 DDIAS LYZ CA4 XPO7 SF3B1 YPEL4 TMTC1 TBC1D23 PRLR DNAI7 HMGXB4 TSPO2 VENTX TGM1 PLCB1 CYP2S1 SELPLG CCNDBP1 PTPRC SIRPB1 GLRX5 PPP1R13L VWF RBPMS2 NANP BOD1L1 TBCEL NR2F6 ADCY3 LMNB1 GYPA KLHDC8B SPMAP1 LMTK2 EDAR TGFBR3 RUBCNL C2 TXNL4A DYDC2 FZD5 IMMP2L NFAM1 COL13A1 ERI1 PI16 C1orf56 ZNF804A RAB3D PEAK3 HMOX1 SUGCT MAP2K3 DEFB123 ISOC2 C6 KIAA1958 MARCHF1 CNKSR1 PVRIG NAPSA ERV3-1 RFX2 MOGS CLEC12A ABCB9 CLEC5A MARCO UBL7 HLA-DRB5 IGF2BP1 PDCD1LG2 UBTD1 CXCR6 TFPI GPR160 QSER1 MPZL1 S1PR5 CLC TMEM38A WASHC2A MMP8 KCTD7 POLR2J CD79B KIR2DL3 ACSS3 ECE2 PPP1R12B LAMA5 HCAR2 TPST1 MERTK CCL8 H3C10 HAPLN3 SLC67A2 SUSD2 SUPT3H NCR3 CEP85L CFB PRDM9 SLFN14 FZD2 HEBP1 DERL3 BAIAP2L2 RSPH9 CC2D1A CMPK2 KREMEN1 GSPT1 FAM86B1 ST3GAL4 TUBA8 TUBB8 NUDT1 MEF2A MEGF10 TEDDM1 KLF1 PCDHA11 ARID4B SLAMF8 RCAN3 ZC3H13 CCNB2 ZNF683 ZAN KIR2DL1 SNRPD3 NXPE3 LY6E DNAJC25-GNG10 GPR84 TRAK2 MATK PHOSPHO1 CYP27C1 IL1R1 SLC30A3 TET2 SLC7A3 MS4A2 FAM178B TENT5C CDKN2D ZNF611 NR1D1 COL20A1 SSPN PBRM1 EPHB4 IKZF4 FECH CLCF1 FOXRED2 ROGDI CACNG6 APBA2 PRR21 MYO10 TLCD4 RAPSN B3GAT1 ADRA2A RHOH BPGM UST TUT1 SLC6A9 GNG8 IRX6 NQO2 RRP7A DHX58 POU6F1 FOSB NME4 TECPR2 SAMD8 WDR25 GK WRAP53 CST7 ALOX12 CRACR2B PDCD2L BAK1 KRT1 ALDH5A1 CYP26B1 TAF9B LPCAT2 TOP1MT GUCY1A1 ANXA3 RLBP1 EFHB CLEC10A MTA3 HBE1 CSNK1E ZNF83 ZNF555 ABLIM3 ADIPOQ POLE2 CARD16 AGAP1 ITGB1BP1 CXCL1 NECAB2 IRAK1BP1 BCL10 VPS9D1 PTGR2 GPR68 SH3KBP1 BEX1 CDA PGGT1B ACP5 DMXL1 PTGIR MT1G GNA12 TMOD3 SDC2 TMCC2 MZB1 POMZP3 TRIM10 NOTCH2NLA SLC25A42 GUCY1B1 TAMALIN PARVB ELAPOR1 BIK VASP HIRA NAP1L3 UBE2H RNF146 ASH1L CLEC4C IL2RB IPO8 PLVAP LY6G6F CD28 CCM2 ADGRE1 ARHGEF10 COPG2 MBOAT2 SHISA4 MRPL57 FOLR3 STOML1 GALNT14 PPDPF CDKL1 WWP2 ST6GALNAC2 RNASE3 KCNH8 SMPDL3A SYN2 SHKBP1 RPS6KA3 MYEF2 ZNF37A DYTN ZNF135 MGLL CD79A MOV10 TCEA1 SPECC1 CLSTN3 SLC25A20 MAF1 FMO2 AMBRA1 LCN2 SLC1A5 CAMP GYPE TBC1D22B TP53I3 CD248 SIAH2 ARL17A FRMD3 PABPC1 SYTL4 SLC16A10 ARFIP2 ZNF304 UCP2 RGCC CAMK2D NCAPG2 NOXA1 XAF1 AQP3 CD1C AMY2B CYP4F22 BLM UFL1 FAABTP NELL2 USP9Y THBD BTD ZNF416 EPB42 ASGR2 GBP5 CD96 HCN3 TRAPPC2B SLC5A12 MAPK4 RALGPS2 CLEC4F MRPL10 CEBPE TGFA JOSD2 RSAD2 FKBP4 LEFTY2 KIF1B OSGIN1 XPNPEP2 MLH3 LGALSL PLEKHF1 NTNG2 QKI CNPPD1 MYH14 CEL NSUN3 PIK3C2B ZNF503 ACSBG1 SLC13A2 ADGRG1 LIN7A CTSG MID2 SVBP BCL2L14 H2AC21 RNASE6 H4C5 CALHM6 PPIL1 ICAM4 DGAT2 DMWD RPH3A JCHAIN RHPN2 ABCF3 PAX7 PNPLA2 DNAJC5G EFHC2 LDHAL6A MOSPD1 PLA2G7 FADS1 ERCC2 RHD DOT1L ANKRD35 HRK LNP1 EPHX2 IFRD2 PPP1R3B OSBP2 MAS1 LRRN3 TSR3 CFAP161 DRD3 HMBS ZNF532 IFNG OSBPL3 PDGFD OTOF ELOVL4 DISC1 SESN1 VWA7 CBR1 LYPD2 ZNF630 MFHAS1 RND2 SELENOM BSG ADRA2B SERPINB7 LSM11 CHPT1 FMNL2 GCDH EPHB6 LMNA ARRDC3 TMEM40 TTC38 ARG2 FCGBP PRICKLE1 MDFIC CHD3 BRAF SLC25A38 RWDD2B CACNG1 FEV CACNA2D2 PTH2R BICDL2 NEDD4 CTSF RELT TES ATP9B PURA GRIP2 APOBEC3A IKBIP SOCS6 CD300C AKR1C3 TRIM23 MARK4 DBP CACYBP USP10 CDH2 CXCL5 IRAG1 NMT2 B3GNT5 RNF123 ZFP37 KCNJ4 RAB13 CDC20 SLC26A8 GLB1L RABL2B DMTN LRP1 SASH1 LINGO2 AKAP9 NDUFS1 KIF5C TAF8 ZNF831 HABP4 SUCNR1 LGALS2 PTGR3 HOXC13 HEMGN FSTL4 H3-4 DMRTB1 ARRDC4 ZKSCAN8 N4BP1 TNNC2 ZNF471 ITGA7 EPHA4 ATRIP GZMH GP6 LYPD6B RMND5A ART4 ZNF551 RABL2A CLDN23 DGKA CLEC1B GINS2 ZNF468 GRIN3A MTARC1 OTX1 SESN3 TREML4 SH2D1B HSD3B7 FBLN5 KRTAP4-8 SERPING1 FNBP1L PPM1H ZNF740 CD72 RNF213 NLRX1 ALDH1A1 AGAP4 CDC42EP3 OR2T12 AP5B1 ST6GALNAC4 GSTM1 NKX3-1 OR52N2 GK5 TSPAN7 CYBRD1 TCN2 HES4 HBG1 ZNF79 PDE3B ZNF429 KIAA0930 CCNT1 STARD10 C4BPA AUTS2 SOCS1 SIPA1L2 FCRL2 MAPK15 TMEM164 PEAR1 MDN1 HLA-DOB MAPK14 MAGED2 TSPAN2 SUMO4 MAP4K1 IRF6 ACTA2 SP6 TMEM156 ACACB DCAF4 GUK1 C14orf132 SLC25A51 KRT73 PFKFB3 TMCO4 IGFBP2 RFLNB PDLIM5 DSC3 CYSTM1 KIF15 KIR2DL4 E2F5 TK1 P2RY14 ZNF684 COL10A1 SLC27A6 C1QC ZC2HC1A ZNF181 PIP5K1B CHST12 SPINK2 DOK3 NR4A1 MICAL2 NSG1 CCR6 BPI SPTA1 LARGE1 UBFD1 APOM TNFRSF21 SLC18B1 UXS1 DNLZ KIAA0319 SLAMF1 CEACAM8 ANKRD9 ATP1B2 FAM180B RIGI OAS2 GPALPP1 CA1 GASK1B APOL1 BAZ2A SHARPIN ANO10 GATA2 CNTNAP1 RNF187 PPP3R1 FAM241B TOX HLA-G VWA8 S100A1 ILDR1 FBXL16 ARHGEF40 GRIK1 SLC35D3 TCP11L2 ICOS VPS16 H4C4 RRS1 GOLGA8S CLCC1 MORC3 CMTM8 TUFT1 HORMAD1 COQ7 MTFR2 KAT2B HOXC6 LY75 FSTL3 BAGE3 ZNF175 HACD1 ESAM TLE1 DAPK2 HOMER3 PPP1R13B PABPC3 RBFA ASCC2 DTX1 UNC119B ZER1 FGFR3 FHL2 PLCG1 CELSR3 PRF1 SPON2 HOMER2 NBPF9 SLC22A4 VSTM1 DPP4 TREML1 FAIM TELO2 IL1R2 IP6K2 A4GALT SPATA13 PLIN4 SERPINA10 PLSCR1 PLB1 COL9A2 HAGH HLA-C SDC1 PYROXD2 NMNAT3 PDPK1 ARHGEF12 CEP120 ITM2C TMSB4X PGLYRP1 MDGA1 OLIG1 PVALB ACP4 SFTPD ZFP30 TMIGD3 B3GAT3 ELANE TMEM88 PHGDH ACSL1 CBARP ARHGEF37 RBPJL FURIN TUBB6 SULT1B1 ZNF256 FAM117A HHATL MYL4 C6orf163 PIM1 ZNF222 FAH RDH13 TOP2A ABCG4 IFIT3 RAB11FIP5 IL23A SLC23A3 SPOCD1 RNF175 TRAF2 UBXN6 SNAP47 PALLD SLC4A1 PRTN3 ENKUR KCND1 BAMBI ERI3 ACKR5 SLC1A7 SLC25A47 CHST13 HYAL3 TCN1 PAGE2 GRAMD1C HLA-DRB3 P3H4 CALN1 PDK1 GPHRB CPN2 ABCA13 KCNK3 HSF1 COL4A2 SLC12A2 CADM1 ICAM1 HPGD ISG15 CCDC71 ZNF573 SMC6 SULT2B1 HSF5 SLC13A3 SLC25A34 TARP MNAT1 PHLPP1 STAP1 BANK1 APOL6 IL27 RASA2 INO80D HLA-DPB1 TBX18 HAGHL IL1RN EME2 PIEZO2 TANGO2 FBXO2 ZNF768 GFI1B POLL SUMF2 TRIO TMEM14A ZMYND15 BATF2 KIAA1671 ITPRIPL2 SLC24A3 BMX RBAK KLRB1 LYPLA2 VCF1 JSRP1 MCOLN1 PKM MAGEB3 PTPN18 EFEMP2 PAG1 ZCCHC2 ADAM12 ANKRD34B PPM1A ARL11 HOXA5 ANKRD23 AOC1 CDC45 DAPK3 LGALS9B PNOC PDZK1IP1 EGLN1 TNFSF4 CLIC2 POMC PTGDS CTNNBIP1 GNAQ CCL23 XCR1 HIP1 BMP8B CEP83 ERAP2 CD160 TRIM46 RASGRP1 USP22 SLC14A1 FCRLA GRB10 ITLN1 ZG16B PDGFRB DYSF MAD2L1 CCL2 CCN3 C19orf33 PHGR1 TTC21A TMEM260 HPCAL4 TNRC6C GCSAM CAV2 ALAS2 CXCL8 TTC7B CAPN5 KLRD1 NLRC4 SULT1E1 ZNF80 CTNNAL1 TSEN54 EDN1 IRF2BP1 CBX5 BDKRB2 ZMYND19 MMP9 VNN1 RPUSD1 IFI27 RALGAPA2 ETV7 MAN1C1 GATA3 ARL4C EGF CIMIP4 ZBTB35 AHSP MT1A TRMT61B PLSCR4 PILRB BAALC SLC38A11 KLRF1 B4GALNT4 LRRC40 CYP4A11 ANPEP PLAAT3 CD3G KLHL3 SNX6 MMP24 TMOD1 DHRSX SIDT1 C1QB EPB41 PI3 ADCY10 RNASE4 H2BC6 FGFBP3 ENPP4 ZAP70 TM4SF1 CENPV ELOVL6 ZDHHC1 GAD1 BEND2 JAKMIP2 TLR5 KIF5A OR1L8 RAPGEF1 BRIP1 FGFBP2 ZNF365 ARHGAP24 P2RY12 OXTR DLGAP5 ZDBF2 NT5E GPC5 COLQ RTP4 BLK PFKFB2 TPM2 KLF12 FCRL5 OLIG2 RBM3 TMSB4Y SFMBT2 UBE2T GABRE EBF1 BCL11B DRC7 SIPA1L3 MCRIP1 NRG3 IL21R NNAT ARFIP1 MX1 SIGLEC11 IL18RAP IL15RA GPR34 ACSF2 G0S2 RCVRN ZNF335 TRIM9 PACSIN1 CD40 TNIK FAF1 TCTN3 SPRY2 CAPN11 DLG5 CIMAP2 TGM2 JUP TNFAIP6 PTPN23 THBS1 MACF1 AKAP1 CCN2 KLF15 IL4 ANO9 AOC2 PBX4 TNN TNS1 LAMP5 SSH1 HOOK1 PCGF3 PGA5 PRRT1 JAM3 SLC7A5 SPMIP2 OR2W3 CARM1 GSTM3 SEC14L5 WDFY4 ZSWIM4 TXK TBC1D2B CTLA4 SAMD3 PPP2R5B KIR3DL2 MYH3 ACRV1 RASGRP3 H2BC18 ADIPOR1 FLT3 TLE3 SCO2 FCGR3A USP18 SBNO1 MRTO4 PHF8 SLC49A3 NLRP1 AHI1 NEIL2 TGM6 LTF ITGA2B CHRNE ENPP5 MDM4 ANKRD36B C16orf86 LDOC1 RAB3IL1 RUNDC3A GNB5 CD19 EAPP TFF3 NAA80 CRB3 ZNF292 CACNB4 TESC PARM1 H3C13 DOK1 DRC2 PKN2 GCAT TBKBP1 VAPB STRADB DCAF12 B4GALT3 MPP1 CLDN5 HPS1 NT5M FGF9 GPR27 EVPL SPDL1 ZNF589 ZDHHC19 RANBP2 THEMIS PLGLB1 RCHY1 GBP4 PROS1 ADAMTS1 CLIC3 TSC22D1 THOP1 HERC6 ARL6IP4 RBM11 SLC6A12 HNMT PLPP2 TRIM58 TCF4 CLEC2L HTRA1 MT1E TFAP4

Column: Table4.XLSX-up-Unnamed_0
Caption: Click here for additional data file
Genes (649): DHX58 ICAM1 H2BC18 SBNO2 S100A11 GRN VCPIP1 ALDH1A1 MICU1 SLPI OGFR WSB1 FAM8A1 IL15 H2BC4 UBE2L6 RELB VNN1 USB1 ADGRE2 RAB24 CD33 DAPP1 NDST1 C1QA ISG15 LY96 H2AJ PLEK BATF2 PLIN3 CAMP BAK1 ZDHHC19 H2BC5 NAIP GPD2 MEF2A XRN1 MEGF9 CTSA TDP2 LRG1 HLA-DRB4 TNFSF13 H4C5 ACP2 NFIL3 PATL1 H2BC12 PSMB3 NT5C3A LYZ LCN2 PYCARD MOB1A NUDT16 KCNMB1 SLC16A3 ASCL2 HEBP1 PADI2 MT2A ABHD2 CCDC17 TNFAIP6 MPO CD58 AQP10 PGLYRP1 TNFAIP2 TMEM158 RAB32 RIGI PARP12 ASPRV1 MARCKS SORT1 PRR11 MRPL44 BEST1 PSME1 SIGLEC5 CLEC4A PLAC8 GNA15 TIMM10 TASL ALPK1 TFPI SMCO4 DDAH2 GAB2 NETO2 LTA4H LGALS9 ITGB5 BCL2A1 APOBEC3A NCF2 CD68 CA4 FCN1 TRIM25 GP9 CD300C CRISPLD2 TIFA HPSE LYSMD2 CSTA DTX3L IFI35 ALPL ISG20 TUT7 SIL1 OAS2 INSL3 AIM2 TNFSF10 CCR1 SAMD9 ENTPD1 OSCAR P2RY13 ANKRD33 RNF19B RGL4 IFI44 SRBD1 ASPHD2 TLR4 GK BMX STAT1 AAMDC PHTF1 CD151 C9orf72 RILPL2 ZNF684 WDFY1 RBCK1 ACSL4 H4C8 SESTD1 HDAC4 KCND1 SFT2D1 ETV7 MMP8 BEX3 SLAMF8 BPI GBP1 SDSL KCNJ15 EDEM2 OPLAH MT1G ARG2 LRMDA TSPAN9 FCGR1A F2RL1 PGD DESI1 AGPAT3 POLB GPBAR1 AVL9 RNF149 PSME2 KPTN SAT1 TMEM140 AGFG1 CARD16 EPB41L3 OSM CGAS LMNB1 PFKFB2 MLKL AQP9 MIIP SELP EIF4E3 SLC25A44 FCGR2A GBP3 GM2A TRANK1 IFI27L2 NPC2 LIMK2 ITPRIPL2 SNX10 CALHM6 ACOT9 ABCA1 MTHFD2 MYD88 PLAUR CLEC4D FBXL5 MXD3 NLRC4 ACSL1 LYRM1 IFIT1 ADAP2 FAM111A LMTK2 SMCHD1 PSENEN EIF2AK2 EMILIN2 TAP2 PLBD1 CLEC2B BAZ1A LGALS3BP CKAP4 RSAD2 AKIRIN2 JUNB SUCNR1 ESAM SLC2A14 SEPTIN4 IL1B CASP5 FYB1 RNF135 RNF13 HLA-DMA STK3 MOV10 DRAM1 HELZ2 BRI3 VNN2 C3AR1 B4GALT5 FOLR3 VAMP3 ANKRD22 ITGB3 RIPK2 WSB2 SLC22A16 CXCL16 CDA PLOD2 PSMB10 GYG1 NBN CACNA1E CD163 IL1RN PLXDC2 ERICH1 DYNLT1 NLRC5 LRP1 ZNF438 LPCAT2 HLA-DPA1 GPR84 MYL9 NTNG2 BST1 PARP8 CALCOCO2 LMO2 BLVRA SELL PAK2 ASGR2 CETP ITGA2B FBXO6 TMEM144 GBP4 NAMPT STAB1 GBP2 APOL1 CHMP5 TLR7 GPR160 DNAJC25-GNG10 SLC2A3 DUSP3 CEACAM8 ZBP1 SMPDL3A KPNB1 GALM P2RX7 IRAK3 PGS1 PSTPIP2 TNS3 TJP2 ATG7 MCEMP1 ELANE SERPINA1 FPR2 NCF4 DSC2 HCAR2 CEACAM3 BCL6 PEAR1 S100A12 MMP9 TRIM21 SAMSN1 MAX GBA1 IRF5 ZNFX1 SNTB1 CASP4 CPVL LIN7A ROPN1L PLEKHO2 NAGK TFE3 FLVCR2 ERLIN1 STN1 PFKFB3 HK3 GSTO1 APOL3 PLAAT4 CBR1 H2AC20 DEFA4 MARCO IGFLR1 HLA-C DMXL2 SPPL2A OAS3 IRF1 TLR8 RTP4 BEX1 C5 XAF1 ASGR1 MR1 CXCR1 OR52K2 ADGRG3 BOD1L1 SLC6A12 FFAR2 CYBC1 GNS FPR1 GADD45B LILRA5 IFIT2 TCN1 DENND1A ATG3 GRIN3A SP100 ANKRD34B VRK2 RNASEL MX1 LHFPL2 TMEM268 IDO1 NRGN ACTA2 LRRK2 STAT2 SNX20 XKR3 PARP9 GBP5 SHTN1 PLSCR1 ECE1 TDRD9 IL18RAP SH3GLB1 ZDHHC12 METTL22 DHRS9 GADD45G TYROBP CYBB GP6 ETV6 GCH1 AFF1 MX2 BTN3A3 SAMD4A TRIM22 TDRD7 SAP30 IFI16 C1GALT1 LY6E APH1B C1QC IL27 RNF213 SOCS3 SAMD9L FRMD3 ANKDD1A H2AC21 TSHZ3 LGALS2 CARS2 PRRG4 CFB SYTL4 SLC71A2 AGTRAP SLC22A4 MSRB1 PARP14 CXCL10 GLRX ZMYND15 P2RY14 RHBDF2 GASK1B IFIT5 MTF1 FAS HP ABLIM3 HERC5 FCGR3B PCGF5 FZD2 SCARB2 MYBPC3 NDN UBE2C CHMP2A ZC3HAV1 SEMA4A JAK2 SLK TCN2 CD40 NUB1 HLA-DRB3 SP140 TYMP ARG1 HOMER2 CAMK2D CREG1 CHSY1 IL18R1 COL17A1 IFITM1 CTSD PARP10 KIAA0319L CLEC4E CD38 CIRSR PTGS1 VPS9D1 DDIAS KIF1B AP5B1 SAMD14 H2BC21 MGAM TLR1 FAM241A TAP1 FCER1G MAZ MTARC1 IGSF6 PDE4B NOTCH2NLA KREMEN1 CLEC1A SHISA5 CNIH4 GSDMD LOXL3 SIGLEC16 POMP TMEM51 IRF9 NADK PSG9 MSRB2 SIPA1L2 CREB5 MAFB REC8 TNFSF13B NOD2 NCF1 C4BPA HLA-G IFI27 APOBR SLC26A8 PPP1R3D STX11 LTF LACTB BRSK1 IFIH1 EPSTI1 PSMB8 NACC2 CD274 RAB31 MMRN1 ANXA3 H3C4 IFNAR1 SRPK1 CMTM5 ATOX1 PSMB9 SQOR CD300A SIAH2 MCTP1 TOR1B APOL6 RRAS THEMIS2 MT1A PPP1R3B SLC68A1 TMC4 TXN TRAFD1 DDX60 DYSF WARS1 STOML1 RNASE2 MAP1A NFXL1 STX3 CEACAM1 CYSLTR1 HORMAD1 LTB4R TIMP2 ITPRIP NABP1 SOCS1 FHIP2A SP110 SPATS2L ADCY3 VAMP5 PROS1 MS4A6A GBP6 BCL3 RNASE3 C2 TMEM121B KCNJ2 EGF HCAR3 MYOF CDS2 FMNL2 GNG10 PIK3AP1 ANP32A SLC7A7 C1QB MICALL1 ZNF429 BAMBI LTBR CTRL IFI44L IFIT3 TREML1 CIITA RALB CMPK2 TLR2 KYNU RMI2 CTDSPL SPOCD1 MILR1 LILRB4 HTATIP2 IFITM2 EIF4G3 IFI30 CEACAM6 TRIM5 BST2 CLEC5A DOK3 GPR141 OAS1 CD14 GCNT1 RAB20 SCO2 SERPINB1 DHRS12 LAP3 TLR5 PLA2G7 GPR65 VCAN H2BC6 KCTD12 C19orf38 MICB PF4V1 DSE HLA-F ADM FGL2 TPM4 KLHDC8B OTOF SECTM1 RAB33B OASL

Column: Table4.XLSX-down-Unnamed_0
Caption: Click here for additional data file
Genes (312): COBLL1 GATA3 CD79B TRAT1 EDAR SPNS3 RCAN3 PWWP3A DNAJC24 LRRN3 ZNF239 CRIP2 BIN1 LAX1 SLC38A1 E2F5 ZNF256 SPRY1 FAM171A1 FOXO1 SEMA4F ID3 PARP2 CFAP68 FCRL3 P2RY10 TUT4 ABCB1 PITPNC1 SH3YL1 KLHL3 TBC1D4 MID2 ITPR3 ZNF23 SLC41A1 NOP53 GPX7 FBL NCR3 EPHB6 ZNF275 GSTM3 EEIG1 ZNF573 E2F2 BEX2 ATP8B2 CD247 ZNF30 SELENOM WDCP SHISAL2A SLAIN1 TMEM156 STMN3 WDR54 DMAC1 KRT72 PVRIG NMT2 TSPYL2 STAT4 ZNF529 ALKBH8 USP47 TXNDC12 LANCL1 NSG1 CFAP410 THNSL1 KIF5C LDHB SLC7A6 ANKRD55 DPH5 ATXN1L C14orf132 NFATC3 ZNF814 TSHZ2 GPR68 LDLRAP1 IL23A CDR2 TSEN54 MAN1C1 PLEKHA1 SH2D1B POU2AF1 RETREG1 CD5 POLR1E CD8A HOOK1 BCAS4 RPL14 CD6 PIK3IP1 SESN1 CR2 FCGBP ITK CARMIL2 LBH CCR7 ZFP82 RPS3 MAL TTC3 TXK NPAT CNTNAP2 KRT73 HPCAL4 CCN3 TOP6BL ZNF831 LRIG1 MTX3 LARGE1 CD96 ITM2A VIPR1 HSF2 AP3M2 CDC25B RDH13 ECHDC2 ZNF91 ORM1 ATF7IP2 SLAMF1 PTGDR2 SIT1 ZNF395 VPREB3 PPP1R13B PLEKHB1 CARNS1 SETD6 RAB40B CD28 TMEM238 PPP3CC TNFRSF25 C12orf57 PASK MAP4K1 ZNF248 CCDC102A PEBP1 FBXL16 RLIG1 PURA ZCCHC14 DBP PLEKHF1 DHRS3 DENND2D BCL11B SPOCK2 LCMT2 FBLN5 PAQR8 GCSAM PNPLA7 ZNF548 PLCH2 KLRG1 SPDL1 VEGFB HDC RADX GOLGA8B OXNAD1 EPHA1 DCAF4 MEF2D TRIB2 ATP6V0E2 DYRK2 SKAP1 MFGE8 CABIN1 OSBPL10 ICOS ARK2C LY9 CD248 PTPRCAP NSUN5 CD3E CACNA2D3 CENPK PRKCH KAT6B PBX4 RSAD1 ACKR3 RTTN IL7R RFLNB CBR3 INPP4B ZNF329 CLIC3 SEPTIN1 TRIM23 CDH2 PLCG1 ZNF827 ZNF260 RPS26 TCEA3 ITM2C NEIL2 CD40LG NT5E MAP7 ZNF567 NCALD CLYBL NAA80 EPHX2 LRFN3 RASGRP1 TGM2 SEPTIN6 CD19 GNG7 CD7 DNAJC30 ZFP14 ASNS LRRC14 GZMK GPR183 GRAMD1C EPHA4 TCF7 DOCK9 DSC1 ZNF789 CD2 BANK1 PRSS33 ANKRD46 ZSCAN18 SIDT1 TTC27 LRATD2 ZNF439 NELL2 SOX8 CCDC66 KLRF1 CEP68 EOMES OLIG1 PTGDR TC2N SLC16A10 LYRM4 PLEKHG4 TRAF1 PTGDS SERPINA10 TLE2 FBXO31 CAMK2N1 THEMIS STRBP CD27 OCIAD2 DRC2 DCUN1D4 FHIT ACACB DUSP8 FCRL2 SUPT3H ETS1 LAMA5 LCK GPR18 FLNB AXIN2 FCRLA BNIP3 KLRB1 RUNDC3A CD79A ZNF540 SPIB PCED1B EBF1 FCER1A LEF1 FCMR BLK AGMAT ZNF544 PNMA3 LIMA1 COCH S1PR1 PRKCQ KLF12 NEMP1 RRP1B PRAG1

Column: Table4.XLSX-all-Unnamed_0
Caption: Click here for additional data file
Genes (961): PLEK GPR183 TOR1B TUT4 CD40LG MAZ DOK3 PASK RRAS ROPN1L MICALL1 LDHB RAB20 RNF213 NBN KCNMB1 HPSE H2BC21 C4BPA ABLIM3 SETD6 SLAIN1 FZD2 TREML1 MS4A6A LRMDA ARG2 VAMP5 KLRB1 RCAN3 NAIP OAS3 SORT1 NEMP1 GCH1 ARK2C H2BC4 ITPR3 CD5 CD96 FRMD3 ERICH1 PIK3AP1 RLIG1 FBXL16 ITK CD7 MEF2A SIGLEC5 KREMEN1 ADM NABP1 RNF19B NUB1 CA4 SEMA4A SPNS3 LAX1 ENTPD1 ZNF23 SUPT3H CFB LPCAT2 ABCB1 LIMA1 PEAR1 BIN1 STAT4 GSTO1 CFAP68 LRATD2 OASL NCF4 FOXO1 GCSAM TDRD9 NPC2 DENND1A CD248 MICU1 DDAH2 NDN MCTP1 PSME1 H2BC5 ANKRD33 APH1B NRGN RAB33B LGALS3BP TXNDC12 H3C4 TMEM140 TAP1 CRIP2 EGF POU2AF1 EMILIN2 SAMD14 MX2 CALHM6 ZNF548 SERPINA10 NAA80 MAP7 OTOF MT1G SCO2 IFI27L2 EPHX2 BCL3 CD151 SYTL4 ZNF260 DYNLT1 BCL2A1 P2RY10 BST1 CLIC3 H2BC6 IRF5 PNPLA7 GBP6 LY9 PLAAT4 MAP1A IFI27 OAS1 POLB ASPHD2 HOMER2 BEX3 ORM1 BTN3A3 RNF135 ETS1 CCN3 ADGRG3 ZNF529 IFIT5 ANKRD46 MYOF APOBEC3A MYD88 ZNF544 PGS1 SECTM1 FLNB SH3GLB1 TMC4 WDR54 AIM2 FYB1 RUNDC3A ANKRD22 SDSL APOL1 GBA1 CHMP5 BEX2 FGL2 SLC25A44 SLC22A16 OR52K2 RBCK1 MEGF9 ZMYND15 IFIT3 IL18R1 STK3 OSBPL10 EDEM2 RPS3 CD6 LRG1 RILPL2 TUT7 CARD16 FCGR2A NPAT EPB41L3 EBF1 CREG1 PSG9 CALCOCO2 MARCO CYBC1 VIPR1 ASGR1 ACTA2 TNFSF10 GPBAR1 TMEM158 PROS1 CLEC5A SKAP1 TMEM51 C12orf57 LMO2 TRIM25 LTF LYZ GPR18 MXD3 SIT1 DUSP8 WARS1 STN1 PTGDR2 BAZ1A FAM241A FCMR PIK3IP1 CACNA1E C9orf72 TNFRSF25 GPR141 CD247 FPR2 CENPK MOV10 PLAC8 VNN2 CABIN1 DRAM1 SOCS3 DDX60 PPP1R3D SAMD9 NCR3 PPP3CC FFAR2 SLC68A1 KPTN RNF149 MMP8 IFITM1 MMP9 NTNG2 PLCG1 LCK MTARC1 MMRN1 GRIN3A STAT2 MYL9 PTGDR STMN3 ZDHHC12 PSTPIP2 USP47 CIRSR KPNB1 PPP1R13B DDIAS LBH GPR68 SOX8 TNFSF13B ATOX1 COBLL1 PITPNC1 SLC2A14 ANKRD34B PSMB3 TRIM5 XAF1 SQOR ANKDD1A CAMK2D IRF1 AAMDC DCUN1D4 KIAA0319L LIMK2 DMXL2 ERLIN1 FAM111A HK3 PSENEN HLA-DRB3 DESI1 DHRS3 BEX1 BNIP3 PCGF5 CR2 FLVCR2 HDAC4 SLAMF8 TNFAIP6 IL7R ADCY3 PSMB10 TTC27 CLEC4D E2F5 TAP2 EDAR DAPP1 ZNF395 SMCHD1 HLA-G LMNB1 SFT2D1 GM2A SMCO4 IRF9 XRN1 KCNJ2 RAB32 LRP1 RNASE3 NLRC4 FBL NOP53 EPHA1 ZNF438 MID2 CNIH4 GASK1B HERC5 CXCR1 SPATS2L HLA-F SNTB1 KAT6B CBR3 SEPTIN1 PSME2 ZFP14 NOTCH2NLA ANXA3 MLKL ASGR2 IGSF6 ATG7 PARP10 IL1RN ASPRV1 TXN RNF13 DRC2 OSM GPR160 PAK2 SNX10 ACACB FCGR3B SERPINA1 BMX ETV7 BATF2 S100A11 RAB31 SLAMF1 RTP4 IL15 EPSTI1 HLA-C ISG20 PLCH2 GBP3 VCPIP1 LY96 C3AR1 OAS2 DNAJC25-GNG10 RELB LAP3 MYBPC3 MTX3 DSC1 BRI3 C5 LDLRAP1 CD79B NLRC5 IFIT2 PTGS1 IFNAR1 DSC2 GPR84 IL1B TYMP CD58 ZNF540 FCGBP TLR7 RAB40B PLBD1 BLVRA SPPL2A GP9 KCNJ15 TLR2 RPS26 FPR1 LTB4R C1GALT1 EIF4G3 SEMA4F TDRD7 LCMT2 OXNAD1 GALM ACKR3 PTPRCAP TIFA USB1 ZNF827 CDH2 AGMAT TBC1D4 GNA15 FBXL5 LTA4H NCF2 TRIM22 IFI30 ECHDC2 LRRN3 H2AC20 PEBP1 LYRM4 MR1 NMT2 ABHD2 CEP68 TFPI SRBD1 ZNF275 FAM8A1 EPHB6 ZNF814 RNASEL GATA3 TFE3 BPI GNG10 LGALS9 ELANE C1QA HTATIP2 MARCKS MOB1A P2RY13 ITM2C ZNF248 MT2A SHISA5 CREB5 ZFP82 WDFY1 CD27 SRPK1 OLIG1 GCNT1 PLEKHF1 BCL11B CASP4 H2BC12 KLHDC8B TGM2 OSCAR METTL22 TC2N PBX4 DPH5 GRAMD1C FBXO6 CDC25B TYROBP FCRL2 RALB CD300C F2RL1 STX11 MT1A SPOCK2 NEIL2 B4GALT5 TCEA3 PGLYRP1 TRAT1 FAM171A1 VCAN PRKCQ INSL3 AGPAT3 MX1 ALKBH8 NADK TMEM238 LAMA5 PYCARD SH3YL1 MCEMP1 FCRL3 ZNF567 SPIB KIF1B STRBP IFI44L POLR1E GPX7 CIITA TLR1 ATF7IP2 DCAF4 CBR1 HSF2 TRIM23 PDE4B CLEC4A SPDL1 PRRG4 PVRIG GBP1 GBP2 UBE2C SIPA1L2 ACP2 CLEC4E LGALS2 RETREG1 PURA ACSL4 CCDC102A JUNB ZNF439 CD19 LOXL3 DYSF AP3M2 TTC3 TDP2 DEFA4 ZCCHC14 AQP10 BCL6 CSTA BLK TMEM156 PLAUR SLC38A1 CTSA HORMAD1 MFGE8 ATP6V0E2 TSHZ3 E2F2 MAP4K1 SLC41A1 CYSLTR1 ANKRD55 HCAR2 MGAM SAP30 IFIT1 LANCL1 DHRS9 DSE TJP2 CEACAM8 LTBR NT5E LRRC14 INPP4B ITGA2B ECE1 CD163 CLYBL SAMD4A ARG1 NDST1 S100A12 KLF12 ASCL2 ZNF789 ID3 HPCAL4 SPOCD1 VAMP3 IRAK3 ZC3HAV1 SIAH2 IFITM2 GOLGA8B C2 ICAM1 ISG15 GP6 NFATC3 ZBP1 SAMSN1 PLXDC2 BANK1 DOCK9 RPL14 TPM4 ZNF831 NSUN5 COCH SLK CASP5 TRIB2 KLHL3 DBP KLRG1 AVL9 SAMD9L LY6E CCR7 PARP9 CFAP410 PTGDS CMTM5 APOL6 BST2 MILR1 NFIL3 GADD45G MAFB ZNF91 MTHFD2 NAGK FCN1 ZDHHC19 SNX20 AKIRIN2 LMTK2 PLEKHA1 NSG1 CD68 TIMM10 FBXO31 VPS9D1 PLEKHG4 IFI16 TIMP2 PARP12 ZNFX1 BRSK1 PARP14 MAN1C1 TRAFD1 SCARB2 HOOK1 H4C8 VNN1 CD33 KRT72 STAT1 PHTF1 RHBDF2 CEACAM6 SEPTIN4 CLEC2B ADAP2 HDC TSPYL2 RIPK2 LCN2 GBP4 GLRX NOD2 MIIP CEACAM3 CDA CRISPLD2 IGFLR1 NELL2 NT5C3A CD300A COL17A1 GADD45B NETO2 PSMB9 ATG3 STX3 DNAJC24 EEIG1 ESAM NUDT16 FCGR1A RRP1B C14orf132 THEMIS2 PPP1R3B FCER1A ITPRIP C1QC IL27 TSPAN9 ASNS CXCL16 FHIT CD2 FHIP2A DNAJC30 GYG1 MPO CPVL CD28 ICOS ZNF256 WSB2 PLA2G7 STAB1 CD38 PFKFB2 CDR2 P2RY14 PAQR8 KLRF1 HLA-DMA CACNA2D3 FCRLA TCN2 PCED1B ZNF329 BCAS4 CD40 DUSP3 APOL3 ZNF684 GBP5 CETP CARS2 FOLR3 PARP8 LHFPL2 ITM2A LRRK2 SP110 CGAS HLA-DRB4 PLOD2 MICB HLA-DPA1 CCDC66 CXCL10 PATL1 GSDMD PRSS33 PRR11 RMI2 GPD2 FAS ZNF239 BOD1L1 SLPI SP140 CTSD SIL1 SP100 ATXN1L THNSL1 CCDC17 H2BC18 RAB24 HEBP1 IL23A SLC6A12 LARGE1 KYNU KCND1 EIF2AK2 TSHZ2 WSB1 CHSY1 VPREB3 OGFR CAMP ITGB5 PRAG1 SHTN1 OPLAH SELL VRK2 ZSCAN18 PNMA3 PLSCR1 SIGLEC16 DENND2D HELZ2 SPRY1 SERPINB1 MSRB2 LIN7A BEST1 IFI35 DHX58 AGFG1 ACSL1 DMAC1 PARP2 SLC71A2 RIGI TLE2 DTX3L TSEN54 CHMP2A HCAR3 APOBR SEPTIN6 CNTNAP2 PF4V1 NAMPT PSMB8 MTF1 ZNF573 TRIM21 ALPK1 NCALD RSAD2 S1PR1 IFI44 CLEC1A H4C5 XKR3 SMPDL3A KCTD12 SLC22A4 TASL ETV6 SHISAL2A EOMES AGTRAP FCER1G ITGB3 OCIAD2 TLR5 SESN1 ZNF30 KRT73 NACC2 LRFN3 CARNS1 H2AJ GK SUCNR1 GRN ZNF429 GSTM3 TCN1 CKAP4 LEF1 HP TNFSF13 GZMK PGD ITPRIPL2 PLEKHO2 CYBB ATP8B2 SELENOM CMPK2 PLEKHB1 GNG7 RNASE2 H2AC21 TRAF1 CARMIL2 ABCA1 IFIH1 SELP RADX TMEM268 UBE2L6 SIDT1 MAX LRIG1 CD8A IDO1 MEF2D CDS2 SOCS1 RSAD1 EIF4E3 KIF5C TXK CD14 GPR65 TMEM144 CCR1 BAK1 TCF7 LYRM1 TNS3 STOML1 GAB2 SLC2A3 ALPL DHRS12 MAL SLC7A6 CTRL PLIN3 PADI2 IL18RAP CTDSPL LACTB ACOT9 SLC7A7 C19orf38 TNFAIP2 GNS AXIN2 PRKCH REC8 PWWP3A CD3E JAK2 TOP6BL EPHA4 C1QB SLC26A8 VEGFB DYRK2 RFLNB ALDH1A1 PFKFB3 THEMIS TLR4 AFF1 POMP MRPL44 P2RX7 AP5B1 SAT1 TMEM121B RGL4 SH2D1B RTTN RASGRP1 SBNO2 MSRB1 LYSMD2 FMNL2 AQP9 BAMBI CD79A NCF1 FBLN5 SLC16A3 CAMK2N1 ADGRE2 SESTD1 SLC16A10 LILRB4 NFXL1 CEACAM1 RDH13 LILRA5 TRANK1 WDCP TLR8 ANP32A CD274

Column: Table3.XLSX-Sheet1-Unnamed_0
Caption: Click here for additional data file
Genes (113): ORM1 POLE2 MYBL2 RPS4Y1 STIL UBQLNL THBD SPP1 JCHAIN MPZL1 CYBRD1 KIAA1958 CCL2 FMNL2 CDC45 GINS2 MYBPH KISS1R SPATS2L TNFRSF17 HERC6 EPSTI1 MX1 SIGLEC1 OAS3 CENPN HESX1 APOOL DHCR24 HES4 OAS1 MZT2A ARHGEF40 CXCL6 TTC21A PGM5 CAMK1D TMCO4 RSAD2 IFIT1 IFI44L PEX11G CLDN23 PTP4A3 IFI44 CXCL10 GTPBP2 OASL TXNDC5 MT1A H2BC17 RPH3A MOV10 SNAPC5 IFIT5 SIGLEC11 TIMM10 CDCA5 SFXN5 IFI27 DDX60 ZCCHC2 RTP4 IFIT3 DLGAP5 GLDC CMPK2 TRIM23 ASPM PLSCR1 GPR34 XAF1 MZB1 IL1RAP CINP ZNF684 CD38 ATP1B2 WASHC2A TOP2A RIGI SAMD9L DHX58 BAZ2A OTX1 ADGRE3 THNSL2 GALM LGALS3BP LY6E BATF3 ANKRD55 CCL8 TYMS CBR1 FBXO11 USP18 CDC20 PDPK1 CCNB2 OAS2 ISG15 HERC5 TGM1 USP9Y IDO1 P2RY6 RFLNB SAMHD1 NCAPG OTOF H2BC9 CCL3
